Paper: PMC12737224
Gene lists read by software from the paper's tables and supplementary files (Rummagene). Names were converted to human gene symbols, whatever the organism studied; row order is not kept.

Column: proteomes-13-00063.nxml-Table_1-Protein
Genes (10): AP3D1, IST1, PNPLA6, PGAM1, QRICH1, HPS6, IRF2BP2, GOLPH3L, ATP5F1D, YARS2
